Paper: PMC8351967
Gene lists read by software from the paper's tables and supplementary files (Rummagene). Names were converted to human gene symbols, whatever the organism studied; row order is not kept.

Column: pone.0255296.s005.xlsx-GO_Molecular-Unnamed_6
Caption: **S5 File**  Gene list of the gene IDs of the DE light treatment analysis entered in the EnrichR pathway analysis and results when searched in the Mouse Gene Atlas, ChEA, KEGG, and GO term databases.(XLSX)  Click here for additional data file
Genes (47): ABCA5 ACTC1 ACY3 ANKRD1 ANXA6 CHST13 CNP CORO1A DPP4 EDEM3 EMP2 GRHL2 HAPLN1 HMGB3 HSD17B4 IFNLR1 IGFBP4 MAP1S MAPK3 MCM7 MYOM2 P2RX6 PHF19 PIKFYVE PKN3 PLEKHA2 PPM1F PPP1R14A PSAT1 PTK2B PTPRM RAD18 SCN5A SH3BP5 SLC12A2 SLC39A5 SLC6A13 SOS1 STX6 SYVN1 TBX20 TCEAL8 TEAD2 TINF2 UBE2C VIL1 WIPI2
